Paper: PMC4233183
Source: Rummagene, which extracts columns of genes from supplementary tables. Genes are given as human symbols even where the study used another organism, and not in the table's order.

Column: v1.xml-Table_2-Nomenclature
Genes (15): AR, NR0B1, NR0B2, NR1H4, NR1I2, NR1I3, NR2E1, NR2E3, NR3C1, NR3C2, NR5A1, NR5A2, NR6A1, PGR, VDR
